Source: Rummagene, which extracts columns of genes from supplementary tables. Genes are given as human symbols even where the study used another organism, and not in the table's order.

Genes (5): RPS26 RPS21 RPS24 RPS29 GPR17
Column: 12866_2025_Article_3904.nxml-Table_1-Antibiotic_susceptibility

Paper: PMC11938729
